Gene lists read by software from the paper's tables and supplementary files (Rummagene). Names were converted to human gene symbols, whatever the organism studied; row order is not kept.

Genes (5): UBA7, DIO2, ACKR2, CENPX, MAB21L3
Column: 1806-9460-spmj-144-01-e2025007.nxml-Table_4-Domain

Paper: PMC12904494
